Paper: PMC11224480
Source: Rummagene, which extracts columns of genes from supplementary tables. Genes are given as human symbols even where the study used another organism, and not in the table's order.

Column: fgene-15-1407765.nxml-TABLE_2-IPA_upstream_regulators_analysis
Genes (5): COPS5 E2F4 NUPR1 TFEB UQCC3

Column: fgene-15-1407765.nxml-TABLE_2-Unnamed_2
Genes (5): BCR COPS5 NUPR1 RPL11 TFEB
